Paper: PMC10616100 (part 2 of 3)
Source: Rummagene, which extracts columns of genes from supplementary tables. Genes are given as human symbols even where the study used another organism, and not in the table's order.

Column: 41467_2023_42560_MOESM12_ESM.xlsx-Graph_Input_eASQTL-Unnamed_5
Caption: iPSC-PPC transcriptome, we examined the distributions of egQTLs and eiQTLs per gene. Of the 561**9**  Supplementary Data 9
Genes (1742): SCAND1 PGGHG TRIT1 BMP8A B4GALT4 BCKDHA POM121C SNAP23 CDH2 GTF2H1 SPART AP3D1 TCEA3 IFT122 VAMP4 IDI2 WNT2B NSUN4 CTSB PSEN1 DOCK8 TSFM PLTP NGRN RWDD2B DMAC1 PYCR2 BKGD DLG5 PGCKA1 CTSH VAMP8 ZNF749 CDC16 MPI ACCS DENND2A CTSF SPATA2L OXA1L DGKB CDK20 GGCT IDUA GALNT16 SEC31A INPP1 LRR1 CXXC5 DEF8 VPS28 AP1M2 FAM107B CDH18 ZNF600 YEATS4 TMEM175 DENND11 CANT1 KRT40 VEGFC WDR45B IFIT5 MS4A7 GNL3 DBH ANXA11 DNAJC25-GNG10 SPATC1L DDX59 CCDC30 EXTL2 NUDT5 DMPK FN3K GSTM4 ADAM29 IFNAR2 ZNF254 MRS2 DCAF16 U2AF1L4 TMPRSS4 PDIA4 PRELID2 ELP2 DCXR WASHC3 DYNLT1 CCDC82 KIF13A VAPB CD46 PCDHA13 LMBR1 ITPA PDCD6IP SCFD1 ZNF665 DDX42 ORAI2 RPL14 RBM19 SPMIP5 APH1B IL32 BPHL UGGT2 FXYD6-FXYD2 KCNA6 EEF1G FKBP7 LZTS3 MPPE1 CLN6 KRABD5 PROB1 CCNB1IP1 SMIM7 STX18 TOR3A CELA3B ZNF544 MLST8 CTBP1 EIF3C PCDHA4 ERAP1 DRC12 SLC25A38 LLGL2 ASAH1 TAF1B HBP1 C4orf33 NAB1 DRC4 POLR1E DDT CES1 HTRA1 RNF220 NANOS3 PRTG MED17 RRM2 CERKL ZNF709 TOR1AIP1 LSG1 NARS2 SLC44A3 PITPNM3 OVOL1 ATN1 SLC25A37 TRIM73 ZNF518B MTNAP1 ZNF124 ACSL3 SLC43A1 LENG8 SLC35A3 C5 SCGN NDUFAF1 MUC1 TMEM263 DPY19L3 CCDC13 RHOA RGL3 TMEM8B TRIM61 LIAS AKR1A1 UPF3A MITD1 CLDN15 ZNF684 UBXN4 GTPBP10 PSMG1 AMIGO3 EIF1AD PAAF1 LARGE2 UGP2 CD101 PHYH ACP1 KCTD2 GFM1 YWHAH DPP7 SLC29A3 CTNNBIP1 DUSP23 CHD1 MFSD12 STEAP3 NEIL2 B4GALT7 BDH2 VPS11 CTSE DPM2 GLCE B3GNT4 PAM16 JUP POLL ZNHIT1 ERI1 CFAP44 SFT2D1 IL1R2 GALNT8 CARS1 NUDT2 ZNF83 CCR1 TMED10 ARSA GNG10 FZD3 SSR1 MOK ARHGEF25 GPAA1 GSKIP DDX11 SEPTIN2 TPR TAPBP BEGAIN CCDC137 TIGD5 SHISAL2B GOLT1A AURKA ERGIC3 SNRPB2 NAPRT CATSPER2 CENPV ASAP2 SDR39U1 SEZ6L2 COL18A1 PCGF3 LIN7B ADGRE5 RWDD3 TRMT1 CXCL16 SCRN3 ARHGAP8 ZNF852 SSBP4 GGA3 INO80E PIGF NUB1 PARK7 DAG1 PSMG4 TMEM14B CCDC74B ZNF639 COG8 MREG ZNF468 VDAC2 RETREG2 CCDC43 CD14 ZNF292 GSTT2B USP36 GCLM ZNF502 FADS1 PTER CEBPG POLD3 QDPR AK3 ACOX1 PPP1R3B PAPSS1 FIS1 RBAK-RBAKDN CFAP298-TCP10L AS3MT TMA7 CD151 SNRNP35 THOC5 KAT14 ZNF419 DIS3L POM121 LAMTOR4 PPIL2 DKKL1 SNRNP27 CELSR2 IFNAR1 ALAD TAGLN STX8 TRIM37 FEN1 CAMTA1 WAC SARS1 SLC67A1 SRA1 NUP50 POLRMT ARPC2 CENPU RPS6KB2 PARL MKRN2OS PXYLP1 PILRA CCDC60 PREPL ACTN4 SQSTM1 KDELR3 ZXDC CD5 ACOT1 FAM149A PTGR2 PRPF18 VPS36 YIF1A SPATA20 FAAP20 ZDHHC4 GOLGA8B FAM76B TUSC3 NUTM2B SULT1A1 RABL2A ITGAV ATP5PF SEMA4G TM9SF3 TESMIN PCP4 SPG21 CCT7 CDK11B CTDNEP1 MAP1LC3A PYGB STYXL1 PAK4 SERAC1 RIC3 CEPT1 GSS MGST3 PPCDC SRP9 MARCHF1 JAGN1 SLC2A8 SMDT1 CDC25A PSME2 SMAGP EIF5 LTF RAB40C MRPL20 AP1M1 PPP1R16A PLAC9 RAB29 CASP3 MGAT1 UBE2D3 ZNF266 SGCE ANAPC13 COX20 NAE1 HIP1R CC2D1B FASTKD1 SPOCK3 ATOSA CNKSR3 SLC3A2 SPRED2 POLM CAVIN3 ITPRIPL1 FAM114A1 PLA2G4B XRCC4 SLC45A3 CHRNA2 TMTC4 KIFC2 MOGS CYP2D6 MLH3 BAIAP2L2 LTBR GPR108 FANCA SLC29A2 KYAT3 LTA4H DDX51 ERP27 SYNE4 CFAP91 ZBTB1 LIMS1 SIRPA SMPDL3B RBM25 RGS12 VWDE PEF1 KRT23 DNLZ MRPL55 BMP8B PLA2G4C DMTN RGS7BP NDUFS6 PARP15 GPX1 TCTN2 TSPAN12 AP2M1 JUND FBLIM1 ERO1B TPPP KCNJ16 MXD3 SPG7 ZNF3 BRI3 WNT3 EIF3CL NOM1 NDUFA3 RIN3 LYRM4 BTN3A1 ZNF765 ADGRV1 PTPN21 RAB5C NAT16 RASSF4 CBR4 HMSD ZMPSTE24 ZNF181 ST3GAL3 PNKP ATXN2L MAPK13 DIABLO UROS TMEM50B PLEKHG6 AHCTF1 BCAT1 MAN2B2 ANKLE2 DELE1 STXBP4 CARS2 C6orf120 ARIH2 SLC2A14 NDUFAF4 PM20D1 DEAF1 RASA4 SPEF2 COX6B1 ZNF587B POLD2 SLC25A15 ZNF232 GGT1 TTC19 ZNF432 NID1 AGAP9 ENO2 ZNF180 MYRFL HMGN1 LGALSL SARS2 TAF6 ACAD8 P2RX2 PLD2 SIRT3 MRPL19 DIDO1 SNRPA1 SLC25A23 ERCC6L2 ACTR8 ZNF717 ADAM15 MLF1 YIPF5 CTSZ CSGALNACT2 PILRB LPIN1 LGALS8 FAM174C STRBP GTF2A2 TRIM16 UPK3A RBM23 AP4M1 STON1 PARP2 PI4K2B FLRT3 SPINT2 CCDC157 SERPINB1 CALML4 CHMP4C RPL17 RNF149 THEM4 HAPLN3 MXI1 MON1B PRDX1 RIOK2 RRP7A CBLN3 KPNA1 EPB41L1 CNTF C1QL1 CCDC50 KIAA0586 ZNF738 IFT172 FBXO7 LRRC37A2 CUX1 ZNF568 SETD4 ZNF493 NOP16 KATNBL1 TBC1D23 COMMD2 CHST8 ZNF391 MRPL40 PCDHB3 DCAF4 EIF3E FAM47E-STBD1 CAMLG ATAD3C TMX1 DMAC2 DENND2D XPC TMEM129 ATP5MC1 MACO1 QSOX2 DCBLD1 PLCXD2 TDRD6 SMIM47 ALS2CL GAPDH PALS2 ENPP5 INPP5E BEST3 TMEM216 PON1 PEX11A ABO PFKL C4BPB SHC2 P4HTM CDC42EP2 MRPL37 LIG1 SYCP3 ETV1 NUDCD2 FAM3B ATP2C2 ZNF589 LRRC61 AQP3 XRCC3 COLEC12 MLX DUSP18 NOTCH3 THEMIS2 CD59 PCDHB13 RSU1 NAPG ZNF286A PREP TRNT1 ITIH5 ESPL1 SERP1 IFITM2 MRNIP ZNF814 KLHL18 CYRIB SRSF10 IRAK1BP1 POFUT4 RP9 MCM3AP LCN12 ZNF567 MED25 MPRIP MELTF DEMA1 PPFIA1 ALDH9A1 DHRS4L2 NPNT ABAT RNH1 ZNF154 SYNDIG1L BCL2L2-PABPN1 IGF2R P4HA2 ADORA2B SPATA7 ENOSF1 ZBTB48 SLC39A13 MAP3K2 ZNF85 SDHA ELOVL7 RMDN1 THUMPD3 ATP6V1E2 PRRG2 PEX26 NPIPB11 MTHFS PNPLA7 ATP6V0A2 IPCEF1 PWP2 PCDHB12 EBNA1BP2 DRAP1 ARHGEF5 RPS28 RBL2 ATG10 SLC2A11 UCHL3 MTHFSD SPIRE2 CDC7 ARPIN-AP3S2 PARP8 CFLAR LMNTD2 AKAP3 OXCT2 DCTN2 FGD6 SEC16B RHOQ ROBO2 TAS2R20 FUZ GBP3 SLC35B4 AMACR NT5C3B RIGI TPST2 ALDH7A1 PSMF1 MRPL51 ZNF417 CHURC1 DPEP1 ITGB1BP1 ULK3 ZNF805 WDR6 SIPA1 SPATA33 CLPS PWWP3A ZNG1A TRIM23 SEC22C PNPLA2 CCZ1B SNX19 GLMP PRKCD RPAIN PROSER2 ACADM ARMC7 HAUS2 EMILIN2 STK32C TSEN54 IL36R SPARC SUPT5H PDPK1 MRPS21 PCDHB14 MCM8 C1orf159 CCDC66 MPZL3 CBS SCAMP5 KIFC3 ANKDD1A SMPD2 ZNF763 SURF1 PARP9 ORMDL1 TMBIM4 CRELD2 CEP70 BFAR PMS2 EMP3 PHPT1 PRDM5 METTL2B WASHC4 M6PR UAP1 GPN1 TDRKH IL33 MRPL43 UGDH MPV17L CX3CR1 ZP3 NPIPA5 CA13 ASB1 CCDC163 ELMO2 ARFGAP3 ANKRD9 ASNSD1 CHURC1-FNTB RUFY1 ENTPD4 ACMSD BANF1 LTBP4 LHPP CYP2B6 RPL22L1 ZNF718 ODF2L HSP90B1 FOXRED1 RNF212 C15orf40 GSTM1 ALG8 ZNF772 HEATR6 TM9SF4 NAAA ANTKMT SIX2 CIMAP3 CYB5A GPATCH1 JPH3 ATP5MC2 CCZ1 CD81 VAMP1 UPK3BL1 PITRM1 RBCK1 POP5 C8orf58 XRRA1 DCPS SYCE1L MGME1 RPGRIP1L SERPINI1 COX4I1 CARD9 MMP24OS COPG2 MUS81 TSGA10 CCT8 MAN1B1 SFI1 NAGA EIF2B2 ZNF496 ZNF223 VIPR2 MUTYH MZT2B STAT6 UNC50 SUPT20H DNAAF1 DGLUCY MUC20 GOLGA8A PSD3 COL15A1 YME1L1 CLN8 CYP4V2 MARVELD2 MARK3 PLEKHH3 PLEKHA3 PPA1 QRSL1 COX7A1 HPS1 SMAD5 FXYD2 BTN3A2 CTNND1 OGFOD3 RPE HRAS RTRAF RPS26 FAM24B STAP2 TMED7-TICAM2 GRINA ACBD6 CD8B MEAK7 WDR11 TMEM220 MRE11 GCDH UVSSA CDK19 UCP2 MRPL42 PGM3 RNF8 RPL7L1 OSGEP SMARCE1 GDA ELP5 ACO1 NIT2 SLC22A5 MZT2A AKT1 ST8SIA3 POLA2 ADPRM PROCR COX6C DNAJA3 DROSHA IL17RA MVP SNX14 ZNF623 RPS27L MTUS1 ZNF34 FAM162A LRWD1 SELENOO KDM8 NIF3L1 DNAJC15 SCAPER NFKB1 PRKCA CAPG MLF2 PCDHA11 POLR2E SLC35E2B FRRS1L SLC25A24 INO80B ERV3-1 TTC12 FDPS LMNA MUC4 NEO1 ADA2 ASCC1 AP3S2 POMZP3 ZDHHC11 WIPI1 ZFAND1 FXR2 ERVK3-1 ZNF587 PRKRIP1 LITAF FTCD LPP HES4 MAP4 TACC2 POLE UBXN6 ZNHIT6 RDH5 GALT ZMYND19 PCDHA10 SEC31B RHBDF2 ZNF320 ATPAF1 TTC23 IGSF3 SLFN13 MPC2 IGSF21 TIFA KCTD15 RBM43 LRCH4 EIF4ENIF1 SLC35F5 MGST2 TBC1D31 CCNY RARRES2 ZNF483 SLC1A5 SEC16A GPD1L EEF1AKMT3 NINL TEP1 MORN4 AMHR2 ARPIN DBF4B SLC9A3 TRIOBP ATM RARRES1 SPOCK1 WIPI2 CPS1 STX2 SSC4D UIMC1 CHP1 MCRIP1 TMEM177 NHERF2 MXRA7 AIMP1 BACE2 RCC1L CAMK1D HSD17B12 CENPO RBM44 MMP24 DTX2 IL17RC TUBG1 CPNE3 MMAB NAA38 ZNF211 CHMP1A B3GAT2 POLR2L MED8 PRMT7 CCDC125 MS4A14 COL11A2 SETD9 PLBD1 RASA4B MYO7A TVP23C C11orf91 PRR4 HYI PNMA8B ITM2C TSPAN14 ALDH3A2 GPX8 NICN1 IFITM1 C7 HCLS1 FOXH1 ENTPD6 ESYT2 TBC1D16 RPP25 IFI27L1 DNHD1 CIAO3 RABGEF1 SNX25 RAI1 ZNF816 YPEL3 GNL2 SCART1 CSDC2 ANKRD49 ST7L MSRB1 FBXW2 HACL2 LMCD1 RCHY1 NUTM2D ZNF577 KGD4 PSMA4 GPLD1 ZFYVE19 SAAL1 PDGFA PIGV COA3 JAG2 STARD3NL ZNF619 C1QL3 RPL12 LYSMD4 GLUD1 DDX24 CBY1 EIF2A RCN3 ZNF75A DDTL CKB RFT1 C6orf141 FIGNL1 TCAF2 TFCP2 PPA2 KLHDC4 RRM1 NUDT14 MNMIP1 NNT TWNK PCDHB16 CISD2 GATC TRPC4AP TTC8 TRIM65 DNAJC21 TMEM128 ZNF548 JMJD7 CAT LIMD1 MRPL21 ATP6V1B1 TAF8 MAEA SLC7A5 ST3GAL5 TINAGL1 HILPDA POLR2M ANPEP GUCA1B MDH2 MMACHC NQO2 ARL16 ABCD4 NDUFAF8 SERGEF ARPC1B TNK2 RIC8A RHEB KRTCAP3 RGS14 FAM228B ZNF354A FN3KRP CRIPT SMIM19 CRACR2B ATF7IP2 AKR7L NIPSNAP1 CPSF1 MZF1 LSS ANKRD10 FBXO10 UGT2B7 KNSTRN MRPL24 ERLN WWOX ZNF276 DNALI1 LSR SH3BGR NTNG1 CDC20 ZNG1B NMD3 OSCP1 CPNE1 SFTPA1 PCDHA9 ZNF322 SZT2 DZANK1 IFT74 SLC19A3 TPSAB1 NME3 RMND1 KIF9 DNAAF2 MGRN1 CKAP5 TCF7L2 RNF185 REG1B SLC25A27 EDARADD ARSG CTBP2 ETFA TPM1 GTPBP3 RAB17 WTAP PXDC1 ASRGL1 SLC29A1 FBXO27 TLCD5 C11orf24 MRM2 SCAMP3 WDR27 CARD11 MYZAP GSTM5 PTPRCAP RUNDC3A SFXN4 GDPD5 ZNF880 ERICH5 DPYSL4 HARS1 ATL3 NOD1 NUPR2 GAA LRRC23 UFSP2 KMO PSMD13 PSMA6 PLXNB2 PRKAR1A GREB1 NMRAL1 CCDC47 POMT1 WARS2 RABL2B BSPRY CDC42 SH2D7 VEGFB ABCB9 AP4B1 PLSCR4 DDB2 ZNF517 VMA22 IGF2BP3 PKN2 DHDH EML3 NOTCH2NLC C17orf107 FAH MEST AP2A1 HDLBP SULT1A2 RSPH10B NEK3 RPL13 NMT2 ALDOA ATP6V0A1 TBCK PIDD1 DR1 ASCL5 PCSK7 SIAH1 SH3YL1 GSTA1 AK9 CFL1 RBMXL1 AMN SELENON PYROXD2 UBA7 C5orf34 CEP72 CYB561D2 SMIM26 DND1 NDUFS5 COX15 RPF2 LRPPRC PCDHB2 CA11 UBE3B DAP AMT AAMDC FAM221A TAMM41 DPH3 IQCB1 CEP57 TTC38 SPAG8 SCTR LRP11 SRGAP3 NPM1 FLCN SEC14L6 BABAM1 HEATR1 CCDC198 COLGALT2 ARHGEF12 TAF1C TM7SF3 COPS3 ATP11A POLR2J2 U2SURP CST2 TMEM245 ZNF506 RBPMS GET1 GEM WNT4 OPTN CTNNB1 METTL27 MRPL48 GSTT2 GLB1L3 ZNF410 RCCD1 CHKB SLC26A1 PLEKHG5 TCF25 PMPCA SLC41A1 SMC2 DYRK4 SLC25A26 PFN2 THSD7A CAV1 TFPT NUP88 FKRP RANGAP1 ABCA5 TLCD4-RWDD3 EFCAB13 FAM187A EIF4B ATP5PD APTX PRXL2A ERICH1 IMPA2 ACSF3 DAGLB ELOB UQCRH PPIL3 AQP12A ABHD12 PTPN18 DMKN FGGY CCDC74A ZNF584 RPS6KA2 MFN1 COMMD9 RAB3IP MMRN2 ATP6V0E2 FAIM STING1 KCNMB3 APIP ETV4 MISO1 PCDHA8 PTOV1 TVP23B ZFR2 ORC4 TDRD9 ARHGEF7 ALDH16A1 CLBA1 PBRM1 WASHC2A MRPL36 SPARCL1 NEK6 EFCAB14 VXN ADH5 MYOM2 PPP1CB AGFG2 LCMT1 RPS2 FLYWCH1 GTF2I KDM4C GPATCH2L HADHB POLE4 EBAG9 CPT1C ECE2 RBIS RPL39L ZNF605 DNMT3A SRP14 EXOSC9 CHRNB1 SH3TC1 ILK NDUFV3 TRMT112 FTSJ3 PHLDB3 KIF26A CLEC3B BCR USP45 EPB41L4A CDS2 MTAP SNRPD3 POLR1D CDK11A NOL10 PIGBOS1 ERLEC1 GCNT2 NUP43 YBEY CYP27C1 TRAPPC2L ABHD11 UFD1 ACTR3C ZSCAN21 TBC1D17 PPIL6 SMIM20 TYMS NID2 NPHP1 SELENOI HSD17B11 SUOX TCTN3 HIKESHI LXN PACS1 SIRAL1 MAPRE1 TUFM MTG2 IP6K2 SLC25A51 SHMT1 PIMREG TRPV6 CCNI2 STBD1 MYBPHL SLC38A10 MRPS18C TPRKB ITGB3 NEK1 PRORP EMID1 ACP6 WDR4 GGCX CPT1A BST1 HEATR4 KHNYN DKK3 IGHMBP2 SMIM1 SANBR GAST MAMDC4 RNF25 TMEM18 ZNF761 NBPF3 MMUT ZDHHC11B CDK10 XPNPEP3 ATP5MF BTN2A1 MPZL2 WHRN CGGBP1 TMEM51 LTBP3 SERPINI2 ZDHHC3 LRRC27 POLR2D PYROXD1 FNTB TES C19orf33 CALU MTERF4 EIF6 PDE5A TPM2 ZSWIM7 DMAP1 HNRNPK REG3G LTAP1 HDHD3 ACSM6 INPP4A ACBD4 FAAH PUS3 ZNF585A PI4KA GFER MRPL18 KLHL5 TMEM176B ZFAND2A BCCIP NARF ADAMTS16 ASNS RPL17-C18orf32 LRRFIP2 FBXO17 OOEP RPL9 SNX16 FAM47E CHLSN MCCC1 TRPT1 NIPAL2 VAMP5 ZNF480 GLO1 HSDL2 CFAP410 CSTB PSMD6 NENF MAPT COG7 PXK SMIM32 HINT1 PDCD5 BTN2A2 AUH CYSTM1 SYPL1 ETFRF1 ZNF195 TMEM141 DRAM2 ARL17B PGAP3 SLC38A9 ERBIN SMCO4 NFU1 TXNDC5 LACC1 CYP3A5 D2HGDH ZNF888 NOMO3 EML5 NPC1 IRF6 NDUFA10 NRP1 PIGQ IFT38 NUP85 NPIPA1 ZNF778 HMGB1 FOXE1 ANO9 CDC50B HDHD5 ADHFE1 LOC102724560 TP53I13 NDRG4 LATS1 RHBDD2 ZNF626 NDUFS1 RSPH10B2 IFNLR1 NCKIPSD ENPP4 PPP3CC TVP23C-CDRT4 TMED9 NIPSNAP3B SMUG1 RAB27B FBXW8 ATAD1 KANK2 LRRC75A STPG1 B3GAT3 NBPF1 FTCDNL1 NCOA6 PVRIG KANSL2 FAM53A IGFLR1 PON2 NADSYN1 THNSL2 NTPCR NT5DC2 PTCHD4 ECI2 CCDC68 SCN1B KPNB1 CCDC32 HPCAL1 ELAPOR1 HERPUD2 MED28 ULK4 SLC17A9 DSTN SUPT4H1 CAST CCPG1 LRRN1 KAT8 ADCY3 GCFC2 EXOC3 SAT2 NSUN2 SPATA6L RPL31 C15orf61 MTCL1 PIH1D1 MBTPS1 TAPBPL RNASEK PUS10 MAK MAP3K6 STEAP2 ZNF528 PHIP NME6 TLE5 RNPS1 ANKRD65 AGRN DNMBP PIGC PPIE TMEM255B NME7 BBS1 WSB1 TAF9 RGPD8 ACTA2 NDUFC2-KCTD14 GNS GCAT CASKIN2 NT5DC3 NOL4L EEF1AKMT2 CCDC107 STAG3 EFCAB11 CDRT4 TUBA8 SIRAL2 MPHOSPH6 APBB1 LIPT2 PGAP6 GLIPR1L2 UQCC6 LYPD6B TXNL4A PASK TRIM4 RHOC PCDHA12 WDR55 FTO ZSCAN31 MC1R PMM2 MAPK12 CIB1 C1RL C1orf54 GCLC ZNF875 FAM177A1 ABRAXAS1 UBA6 COA8 PPP1R13B RAC1 MIOS PPIG SNIP1 SMG7

Column: 41467_2023_42560_MOESM12_ESM.xlsx-Graph_Input_eASQTL-Unnamed_6
Caption: iPSC-PPC transcriptome, we examined the distributions of egQTLs and eiQTLs per gene. Of the 561**9**  Supplementary Data 9
Genes (1760): MBTPS1 USP53 ZNF85 TAF8 SMPD1 NDUFA10 MRPS18C ARIH2 IGFN1 TACC2 YBEY LRIG2 GLT8D1 MRPS21 RBPMS ARL6IP4 CAMK1D CHURC1-FNTB LRRC75A CENPU CA11 NAGLU PRR4 CELA3A ATL3 P4HA2 COLGALT2 LLGL2 TCTN3 PAX8 PDIA3 GSKIP LCMT1 KCNA1 SLC45A3 STK32C WARS2 DDTL KAT8 NPNT BEGAIN ZNF232 ZDHHC4 CHMP1A UPK3A ENOSF1 LONP2 CFAP91 ACTN4 ZMYND19 PLEKHG5 ABAT PLCXD2 ZNF266 COL15A1 ARPIN-AP3S2 DMPK CTSZ HAPLN3 SMIM5 SMIM19 KPNB1 PTGFRN PLA2G4C LTBP4 ZNF7 ARHGAP8 POLE MAEA TWNK ITPA HPCAL1 KRABD5 NDRG4 FAS AP4M1 NBPF1 ZNF528 TMEM141 RRM1 PGGHG CTSE TMEM176B VAMP5 DEUP1 SLIT1 FAM53A ZNF589 TES FXYD6 LPIN1 SLC17A9 PVRIG FBXO27 NNT PM20D1 MAPT ATP5PO KANSL2 LRPPRC MLF1 SPEF2 RIGI HERPUD2 JADE2 PPP1CB RPE ERV3-1 RABEP1 KIRREL2 BKGD CAPG TP53I13 FN3K COL9A2 CTNNBIP1 ABCA5 ZFP30 SNRNP27 TBC1D16 NMT2 SNRPD3 GAA MPRIP RPL9 PRRG2 SERPINI1 MGST3 BTN3A2 RTRAF HEXD SRA1 SANBR FN3KRP CIAO3 SLC3A1 SARDH NUTM2B MTERF4 FAM149A C1RL MMP24 RUFY1 SERPINB1 DSTN DRC4 MRPL19 ATP5PF MZF1 RBBP9 SUPT4H1 USP45 TTC19 MLH3 ANGEL1 CNOT2 GAPDH EIF4B ANKLE2 C5 SLC25A39 EMILIN2 EEF1AKMT3 SLC67A1 LBHD1 POLR2D AKT1 CPT1B EIF6 POLR2J3 DDX11 RECQL COMMD2 RIN3 FBXL18 RSPH10B2 EDEM2 DEMA1 SLC9A3 TCAF2 NOP16 AP3D1 MRPL43 CPSF4 RBM19 PARL GINM1 FAM228B TVP23C NUP42 ZSWIM7 ATPAF1 NUDCD2 CFLAR BBS1 TUSC3 NOMO3 KCND3 GALT SNX25 PPP3R1 IREB2 LSS DIABLO VAX2 TINAGL1 TPRKB GPSM1 ARSA NME3 STAT6 TMEM263 SETD4 NPIPA1 LMBR1 USP36 CLCN3 LMAN2 ORC4 PYROXD2 RASA4 ALDH18A1 PTPRCAP CFAP410 RAB3IP DEF8 CNPPD1 SLFN13 ARL16 EFCAB14 HSDL2 NBEAL2 MC1R WASHC4 RPF2 NBPF3 PPFIA1 KRTCAP3 SNRNP35 UGDH TAGLN CCDC74A MTAP SCRN3 PYROXD1 RCN3 BOLA2-SMG1P6 MRPL48 ECI2 DGLUCY IFT122 SPOCK3 SGCE YPEL3 RAB5C DUSP23 FIS1 KIF26A EIF3C FRMD8 ANTKMT RP1L1 PDIA4 NUP85 PTK2B CBR1 RFT1 SHC2 LTBR CHP1 ELP2 CKAP5 LGALS8 ANKRD10 SLC25A27 ST8SIA3 TCEA3 LAMTOR4 FAM3B MOK DNHD1 STEAP3 STXBP4 NAT16 ITM2C PFKL CLN8 C4BPA CDK11B GPX8 MTCH2 CARS1 IL17RC WDR27 LHPP PSMF1 ZNF700 SLC26A1 LRRC27 CCDC180 MDH2 RGL3 STON1-GTF2A1L MRS2 LTAP1 NCOA6 AP1M2 CCNB1IP1 SLC19A3 UPF3A TMEM163 SLC44A3 SPARCL1 NOD1 RAB17 LY6H GNS PMS2 PCDHA9 HILPDA POM121 COX20 MAPRE1 SPIRE2 FANCA ZNF180 CAVIN3 NDUFA3 FKBP7 SAAL1 IGHMBP2 ZNF493 TRPT1 D2HGDH EDARADD MTG2 MISO1 DPYSL4 HGS NT5DC3 PEPD PLEKHA1 TMEM8B MTHFSD WDR4 SH3YL1 B3GALT6 PPIG GTPBP4 DYNLT1 KRR1 MAN1B1 PARP8 CDC50B MNMIP1 KLRK1 MKRN2 POLR2J2 SMUG1 TCF25 HPS1 ZNF132 INO80E RCCD1 TAMM41 EXOC3 RDH5 ENPP4 GATD1 SERPINB8 BCO2 MCM3AP DTX2 ZNF567 ZNF738 FLCN GLRA3 RCL1 GTPBP10 SFT2D1 ZNF124 ANKRD9 FDPS CRIPT RGS12 GCLC ALAD UBE2F STPG1 ELOB DDX24 GTF2H1 TIAM2 GGCT EBNA1BP2 SSR1 WASHC2A RNPS1 FAM177A1 PSMD5 ACADM CD46 GSTT2 TDRKH EDN3 GFER VIRMA UCP2 P4HB MTG1 CLBA1 LRRC19 C15orf61 ETV2 ABO ADORA2B TXNL4A PPP1R3B VDAC2 CIMAP3 CLDN15 GTF3C2 SNAP29 IGF2R GCOM1 SAT2 NUP43 NSUN2 CD81 CTNNB1 OS9 ETV4 BCKDHA PCDHA8 WAC CLN6 ZNF419 NAB1 FAM221A CLTCL1 ALS2CL PRDM5 CDK11A NMD3 GGT1 SLC29A3 PI4K2B LTA4H WDR6 NMT1 OPTN TRIM47 ERLEC1 SMAGP ADCY3 LRCH4 HDHD3 RPS2 NPIPB13 NME6 AK3 CALU THUMPD3 SCGN PCDHB8 CCDC122 TPM1 ABHD12 FIGNL1 TK2 PRKRIP1 C19orf33 TBC1D23 LGALS9 RNH1 BNIP2 SLC29A1 SNAPC4 MON1B UBE3B CYB561D2 ZNF286A SPATA33 MORN4 ZNF761 CNKSR3 PSME2 MUC1 ATG10 P2RX2 METTL2B GPR161 UGP2 LTBP3 OSGEP SNX19 LDLRAP1 RGPD8 NAA38 MUS81 DZANK1 CPT1C MYO7A UROS SCFD1 IVD RRBP1 ZNF501 PCDHA6 MTCL1 NDUFS1 ACSL3 PSMG4 TLE5 FAAH VAV3 PRIMPOL RPL13 UGT2B7 PTER KGD4 HARS1 SFTPA1 SYNE4 BAX CUZD1 RNASET2 MRPL30 WIPI1 LYZ ARMC7 CCZ1 SPSB2 DPM2 TUFM IMP4 CYRIB CHURC1 IFT38 RCHY1 SIRPB1 ACTR8 DNAAF19 FAH NPHP1 AURKA PLEKHG6 ZNF333 RTN4IP1 NOM1 MCM8 PNPLA2 SEZ6L2 IRF6 ELAPOR1 ZNF254 TMEM267 SLC2A8 PYCR2 SUPT5H ZNF480 BAIAP2L1 DNAJC15 CCDC198 POLA2 AHCTF1 CYP27C1 ZNF211 NECAB2 OSBPL10 NAGA SULT1A1 INPP5E ERICH5 NID2 TMEM255B INO80B PSEN1 FGGY MUC4 VAMP4 ZXDC ZDHHC24 REPIN1 COX6C ATP11A STAG3 MVP GPX1 TAF1B MAP6D1 ST3GAL3 POMT1 TBC1D31 PPIL6 LPP PRTG MRPS7 GALNT16 ATF7IP2 TMEM230 PSMD6 POMC MASTL ALDH9A1 NFATC3 WNT2B DYRK4 PIGL SPAG8 CC2D1B MTA2 MPPE1 ESPN PAPSS1 ADRA2C TRMO MAP3K6 ALDH16A1 EIF5 SFXN4 CFAP44 HAP1 UPK3BL1 ZNF506 GSTT1 COX4I1 MS4A7 GTF2H2 ANO9 ZNF600 PPA1 THOC5 ELOVL7 DNAAF2 FBXO10 RPL17 SPATC1L COG7 FZR1 UQCRH NEK6 NOL10 DCTN2 APTX LSG1 ALG8 PLEC SLC2A11 UBA6 MYO5C ZSCAN31 ST6GAL1 LIN7B GMPPB BTN3A3 ODAD1 C1orf54 AUH KLHDC4 PGCKA1 PKN2 SIRAL2 CEP70 NOTCH2NLC ORMDL1 GFPT1 SHLD3 FXR2 ZNF432 XRCC4 ZNF814 TUBG1 SMIM1 XPC SPART COX15 ATOSA PCDHA4 UBE2D3 SDHAF4 PLA2G4B ZNF34 FAM114A1 P4HTM RPL31 MED17 FKBP9 DBF4B PDGFRL SPRED2 ADIRF AMACR PMM2 NIT2 RCC1L ZNF875 CCT7 CHRNB1 RPS27L CRACR2B MRM2 FAM184B COPG2 SRP19 NRP1 ERICH1 DPP7 NSUN4 TRMT44 TMEM216 METTL27 ITGAV FBXO17 ZNF544 XPNPEP3 ALDH7A1 SIX3 TTC12 GLO1 SIRAL1 NUDT5 ECH1 BST1 SLC25A37 SCAMP3 LACTB TMTC4 SPARC TMEM128 CDIP1 TSPAN31 VPS11 PILRA ZNF518B CDC7 PRKCZ ZNF497 SLC25A23 VAPB TMED6 ULK4 RMDN1 CNTF PUS10 COX7A1 LYRM4 LRRFIP1 MMP24OS SLC41A1 MRPL21 LYSMD4 NMRAL1 DLG5 DMTN NIPSNAP3A MRNIP SEC22C IFNLR1 AGAP4 PXK ZNF568 NMI OVOL1 SEC31A HNRNPK SLC35F5 SMIM7 UIMC1 SCAMP2 MTUS1 LRR1 SLC9B2 TESK2 ZFYVE19 ATP5MF CHD1 TMEM18 MRPL51 SLC22A5 ABCD4 UFSP2 CRELD1 COX14 ZNF765 PHOSPHO2 TAS2R14 SPINT2 PILRB KCTD15 KHDC1 RIC3 BIN3 NIPSNAP1 ZNF181 PCDHA10 TXNDC5 UPK1B LMCD1 ELMO2 PARK7 KANK2 IL36R RPL7L1 TIPIN SPATA7 TTC23 ZNF584 ETFA NUP50 ARFGAP3 SELENON TMEM176A RHPN2 CEP57 NEIL2 STEAP2 ACP6 MED10 LITAF MARVELD2 HSD17B11 LRP11 NEK4 NGRN THEMIS2 ARPC2 WASHC3 PCSK7 MEAK7 PIGBOS1 HSP90B1 ZNF483 HRAS NADSYN1 VPS33A CBR3 FAM107B TPSD1 XRRA1 SYPL2 RNF185 CPSF1 PHF10 LSR PNMA8A SLC1A5 CAPN1 ERAP1 ACOT1 CCDC74B EIF3E MMUT CAST NPC2 RNF220 NUDT19 TRAPPC2B PHYH GSTP1 EML3 TUBB2A POLE4 GATD3 LRRFIP2 RPA2 DNAJA3 SERGEF PIGC RHOA MGST2 MARCHF8 NDUFS5 PON3 BTN2A2 NPIPB11 ANKRD49 ADA2 FAM76B BSPRY ZNF322 DPH3 IFI27L1 HACL2 PRORP PDPK1 UQCC6 CARD9 OXA1L ZNF585A CDS2 POP5 HSD17B12 TMX1 PTCHD4 IL32 RIOK2 REG3G SEPTIN8 IQCB1 VEGFC PECR POLR1E ZNF3 EIF2A ADHFE1 FOXH1 JUP C7 SEC16B GNAL GCLM CIB2 EEF1G CCDC32 TMEM129 SLC25A24 NDUFAF1 FBLIM1 RHEB POLR2L HCLS1 ERI1 RPL22L1 AP1M1 DNMBP MFN1 CEP72 PPP3CC PRPF18 ITGB1BP1 ST7L NSUN5 EPB41L1 FOXRED1 COLEC12 ETV1 ERVK3-1 PHTF1 CKB AMPD2 DEAF1 GNG10 LARGE2 PDCD5 LIMS1 STYXL1 ZNHIT6 KLHL18 IGSF21 ACCS RBM23 TSPAN14 CBS TPM2 PREP PLSCR4 RPS26 CHPT1 ATN1 TMEM14B ATP5PD PJA2 RPL17-C18orf32 PHLDB3 UVSSA ZNF79 CD5 ZNF320 NDUFV3 HES4 MRPL42 EIF1AD CAT FARP2 KATNBL1 IFNAR2 RAI1 TPR SCAMP5 RMC1 CPNE1 ESYT2 ACBD4 NOTCH3 MPHOSPH6 PRELID1 NARF SLC39A13 ACOT2 CASP3 ADAMTS16 EXTL2 GOLGA8A VIPR2 ATP1B1 ZNF684 ANO8 MARK3 RABGEF1 TEP1 KAT14 MMP25 SLC39A4 NTPCR PASK CBR4 KCNA6 CSDC2 POLRMT PRR13 AMT PDCD6IP POLR3G CD14 RHBDD2 TUBA8 CHLSN LYPD6B MRPL40 MAP4K4 STX2 ACSF3 SLC2A14 ITPRIPL1 ARL17A ZMYND12 EMC9 BEST3 CLDN3 NAPG TMBIM4 ZNF626 PCDHB14 PRDX1 ENTR1 GATC PEF1 CGGBP1 ADH5 CPNE3 PNKP RBCK1 KRT40 DHRS4L2 NUDT14 CDK20 MAPK13 DNAJC25 SLC35B4 WDR55 PIH1D1 SLC25A38 RPS28 BMP8B CANT1 PTPN18 NCAPG GCNT2 SPATA20 ECE2 C11orf91 GLIPR1L2 SLC25A26 CST2 DROSHA MAMDC4 HIP1R TMEM245 GNL3 GREB1 FXYD6-FXYD2 ADGRD1 NIF3L1 SMIM20 NOL4L GSTT2B IL17RA DGKB UBXN6 KLC2 RNF212 RHOQ LRRN1 FASTKD1 FAIM B4GALT7 ST3GAL5 LZTS3 FAM174C NEK3 POLD2 ATP6V1B1 CCDC66 CASTOR1 HMGB1 ERP27 SERPINI2 ZDHHC11 RMND1 SCN1B DRAM2 CCZ1B BECN1 KIFC2 TRMT1 PACS1 MXD1 FGL1 ALDH3A2 IL1R2 ITIH5 ARHGEF39 ACTR3C FXYD2 WDR18 ARPC1B TRIM16 FOXK2 CAMLG PCDHA11 BANF1 GPR108 CD151 STRBP COA8 SELENOO DKKL1 PRPSAP2 IGSF3 XRCC3 SLAMF8 AK6 KLHL5 LHX4 VEGFB DPY19L3 SFI1 SEC31B NAPRT DAP INPP4A COMMD9 NIPAL2 THEM4 U2SURP UFD1 PAK4 CFAP69 BRWD1 FTCD TMEM175 GLCE ZNF623 SMC2 SLC25A15 ZNF75A MRPS10 ANAPC13 KIAA1143 PLEKHG2 SCTR GCDH SMPDL3B CUX1 TRIM37 CTDNEP1 SLC38A9 AS3MT TICAM2 EXOSC9 ZMYND15 BCL2L2 PUS3 IL4R SNIP1 NARS2 OSCP1 HINFP SDHA SURF1 MZT2A AQP12B SHMT1 ISYNA1 SLC25A51 ZSCAN21 HID1 KISS1 NQO2 MTHFS AKR1A1 HEBP1 COPS3 ATP6V0A1 THSD7A ZDHHC11B TMEM220 TMEM50A PCDHB16 CCDC163 CCDC82 CDC25A INPP1 PLXNB2 PRKCD STX18 CDH2 DR1 TDP1 LRRCC1 SARS1 CD4 ZNF774 DCBLD1 CRELD2 FTSJ3 CYP4F12 TSFM ZNF276 LTF PLIN1 THNSL2 DIS3L BCL7B DMKN LXN GCAT HADHB ARHGEF12 CTSF PXYLP1 ATP5MC1 SLC35A3 PGAP3 DNAJC18 POLR2M PROCR C10orf88 JUND IMPA2 ZNF816 PPIL3 OXCT2 GDA ATP5MC2 TOR1AIP1 PARP9 BOLA2 C6orf141 PSPH NUP88 CHMP4C NICN1 SPOCK1 ATM TPP1 F11R CDH18 SPG21 EMID1 SEC16A IGFLR1 FADS2 LRRC61 RHOC PLD2 TBCK RNF149 EBAG9 MAN2B2 GUCY2C TVP23B IP6K2 NEO1 MXI1 CS PTGR2 RBL2 SPECC1L POMZP3 SELENOI LIPT2 PIGV CCDC60 CBY1 ACAD8 RAB29 NT5DC2 TTC8 BCCIP EFR3B TRPV5 PPCDC ASB1 PSRC1 TIFA TMEM51 AP3S2 MRPL36 FLYWCH1 PRELID2 JMJD7-PLA2G4B MRPL37 HBP1 ADGRE5 CDK19 CROCC CXXC5 C11orf24 SETD9 HINT1 C4orf33 SLC2A1 RARRES1 PIGF TAPBP SNAP23 ZNF304 RARRES2 PRKCA GEM TPST2 LCN12 CYP2B6 NAAA PSD3 ATP6V0E2 UAP1 DPEP1 STBD1 KPNA1 SPATA6L AMN TRIM38 STING1 ERBIN C1QBP SLC41A3 SMAD5 APIP GBP3 PLOD3 GNL2 OPN3 VXN ZNHIT1 TAF1C FADS1 HIKESHI CAMTA1 ITIH4 CHRNE TM7SF3 ADAM15 DDX43 GMCL1 CHFR CCDC47 TBCD CARS2 SERAC1 VAMP8 FTCDNL1 CNTNAP1 ZNF587 KYAT3 CLPS FBXW8 PPA2 DMAC2 ERCC6L2 ZNF83 ZFR2 CHAF1A EIF2B1 AAMDC TLCD5 MAK ATP5MJ MPZL3 RABL2B MAP1LC3A SERP1 WHRN TM9SF3 MLX FBXO7 EML5 RSPH10B WIPI2 RBM25 TMEM14A USP6 CCDC50 TUBG2 SMAP1 C15orf40 ERO1B SRP9 LIMD1 UNC50 GSTA1 TFCP2 TMEM50B TREX1 ZNF778 ETFRF1 ZNF117 HEATR6 NDUFAF8 FUZ SLC35E4 ASAP2 MS4A14 TMEM177 NPM1 ZNF391 CYSTM1 B4GALNT1 ALOX12 NT5C3B SLC25A21 EFEMP2 BAIAP2L2 ZNF496 DENND2A SH3BGR ZNF718 NDUFAF4 EFCAB13 ARL17B STX8 RPGRIP1L ZNF468 TSEN54 GOSR2 ODF2L ZNF410 SRGAP3 PGM3 UCHL3 ZNF577 PYGB RHBDF2 RNF25 IGF2BP3 UBA7 POLD3 RWDD3 ACP1 CARD11 PROSER2 DNAJC21 ROBO2 CCDC134 ZDHHC5 TTC38 CTBP2 KDM4C CCNY HDLBP FAM47E ARHGEF7 MMAB NHERF2 ALG5 ZFAND1 SMCO4 CEPT1 ZNF880 RNF8 IFITM2 NID1 ZNF717 GPATCH2L CDK10 IDUA CDC42 PSMD13 ING3 CYP3A5 BACE2 TCF7L2 CALML4 MRPL18 MUC20 BFAR KCNJ16 KIAA0586 PAAF1 HYI WDR97 SIPA1 PAM16 ZNF417 RGS14 FNTB CDC20 ZFP91 NBPF11 DIDO1 NFKB1 PROC JAGN1 SPMIP5 GGCX SMG7 DCXR GET1 RBMXL1 MUTYH SSC4D MIOS SNX5 PXDC1 ZNF773 FYCO1 NSF B3GNT4 PPIE GLMP MAP4 MRE11 PSMC5 DRAP1 POLL CTSH PPM1K FAM228A COL11A2 VEZT DDB2 PCDHB2 CCDC68 PARP2 RSU1 PTDSS2 FZD3 PCGF3 ATP2C2 GSTM5 SSBP4 CYP4V2 ZNF354A TRIOBP ANXA11 ZNF223 FTO QDPR TAF6 PPIL2 TRAPPC2L DMAP1 KIAA0753 SARS2 TMPRSS4 IFNAR1 ORAI2 ARHGEF5 PC DOK3 MFSD12 MLST8 KCNMB3 SLC7A5 SDR39U1 COL18A1 NEUROD1 RASA4B MYOM2 MTNAP1 TIGD7 IRAK1BP1 SRP14 SMDT1 ANKDD1A CYP2D6 WSB1 SELENOS AP2M1 CPS1 CARHSP1 YIPF5 ZNF639 PSMD9 C1QL1 RPL14 U2AF1L4 LENG8 C1orf159 PLTP NUDT2 HELQ HDHD5 MARCHF1 NUTM2D DNALI1 ASNS CBLN3 M6PR LGALSL B4GALT4 HSD17B1 SMIM8 DKK3 DDX51 CD59 ENO2 CCDC157 SLC38A10 POLR1D DARS1 HYOU1 PCP4 DMAC1 PHIP ATXN2L PIMREG SEMA4G PIGQ MGAT1 STARD3NL EXOSC7 SLC35E2B SNX16 FLRT3 PON1 TESMIN WWOX SMARCE1 MRPL55 CDC16 PPP2R3C TRIT1 NAE1 KIF13A TRIM73 MIX23 PMPCA SULT1A2 VWDE YWHAH LIPA WDR11 BABAM1 PGAP6 ZNG1B TRIM61 FAM20A PHLDB2 ASRGL1 RETREG2 ERGIC3 ZNF195 ASAH1 TIMM10 SNX14 GDPD5 EEF1AKMT2 LIG1 BCR SQSTM1 ZDHHC3 MRPL24 TRPC4AP ZBTB1 AURKC KRT23 NPC1 SLC3A2 RPS6KB2 TBC1D17 FAM20B PITRM1 RAC1 MMACHC TRNT1 SPG7 CAV2 RABL2A HMGN1 ZBTB48 TMC6 DELE1 TRIM4 IL33 PRMT7 ASCC1 EIF2B2 MAPK12 RBIS SCAND1 CYP2C8 SPATA2L FBF1 SNRPB2 RWDD2B AKR7A3 BCAT1 SUOX ELP5 SEPTIN2 MELTF ATAD1 QSOX2 POLR2J CYB5A CISD2 KHNYN TCP10L PSMA6 SIX2 CTSB TAPBPL ZNG1A RAB27B NRBP1 GALNT8 PWWP3A MPV17L ACO1 NDUFC2 KIFC3 ESPL1 SHISAL2B SEC14L6 GSS SCO1 ZNF749 CCDC125 RIC8A DUS3L SYPL1 MXRA7 ZFTRAF1 ZNF709 KDELR3 PNRC2 NUB1 SH3TC1 NENF CD8B POFUT4 CES1 PTOV1 TVP23C-CDRT4 ATAD3B PRXL2A DDX59 ZNF665 PFN2 DCAF4 ULK3 ITGB3 TCTN2 DOCK6 POLR2E HIGD1A STAP2
